Paper: PMC8932134
Gene lists read by software from the paper's tables and supplementary files (Rummagene). Names were converted to human gene symbols, whatever the organism studied; row order is not kept.

Column: 40364_2022_Article_364.nxml--Target
Caption: be made by investigators [55]. Direct transfer of CAR structures involved in CAR-T (e.g., CD**1**)  Targets for CAR-NK cell generationCD19CD7CD5FLT3CD33CD123CD4HER2EpCAMTFEGFRNKG2DCEAGD2EGFRvIIICD73ROBO1GPC3c-METTargetB7-H3GPA7CD138CS1BCMACD276aFRMesothelinPSMAPSCAHLA-GCD20
Genes (20): PSCA GPC3 ROBO1 CD33 CD4 TF ERBB2 SDC1 CD7 NT5E FOLH1 EGFR TNFRSF17 CD19 KLRK1 CD276 IL3RA FLT3 CD5 HLA-G
